Gene lists read by software from the paper's tables and supplementary files (Rummagene). Names were converted to human gene symbols, whatever the organism studied; row order is not kept.

Genes (6): S100A2, OPCML, CXCR4, CHL1, HLA-DRA, ATP1A3
Column: diagnostics-15-02937.nxml-Table_4-Gene

Paper: PMC12691218
